Source: Rummagene, which extracts columns of genes from supplementary tables. Genes are given as human symbols even where the study used another organism, and not in the table's order.

Genes (1384): NKAIN1, COG3, PPARG, GALNT15, DCLK1, ACTA2, GSE1, PIK3R1, PSIP1, ING5, RBBP7, G3BP2, GRIA3, TMEM64, DNAL1, KAT6B, SLITRK1, NCK2, APC, RAP2C, NR2F2, MARK1, FAT3, CHODL, UBE2Q2, KLHL2, OSBPL3, VPS13D, RPGRIP1L, FNBP4, PDIK1L, ADAMTSL3, SPRY2, HOXC4, FBXO42, RASL11B, NEDD4, SMIM29, TRIM46, EDEM3, PDAP1, EYA4, PANK1, SMC3, GUCY1A1, PTGDR, SOWAHA, MTF2, DNAJC27, CBFB, TGIF2, KMT2C, CECR2, SOX9, ZFP14, SIK3, GABPB2, ZC3H12B, ZNF292, LIMK1, PCNX1, SNX27, AKAP13, RANBP9, KCNJ1, DERL1, CMIP, BCL3, PPP4R3B, NUDT12, ADD3, CREM, KCNA1, CDH11, ACER3, PPM1F, CLASP1, ELF2, JUN, SCD, ADAMTS5, SMG1, IRF2BPL, HOXA5, LCLAT1, NR2F6, CALM1, TM2D3, DNMT3B, HSPA13, SYNJ1, DMD, CCNYL1, BAZ2A, SOS2, AP1S3, APOO, ETV1, NUMBL, HSF1, PNISR, PAWR, B4GALT3, PRKAA2, TMCC1, MAPRE3, RNF2, EPAS1, POM121, FBXO33, HOXA11, DDX3X, PAQR9, ELAVL3, SLC20A2, SST, CNEP1R1, EIF4G2, PTPN9, IKBKB, SNX30, STYK1, TAPT1, WNK1, PARM1, PTPRJ, TMEM9B, HOXD1, PRKCD, EIF4E, FAM131B, CBX4, TTC39A, UBL3, PDS5B, ETV6, RALGAPB, POM121C, CEP41, ATP6V1A, BAK1, CREB5, TENT4B, ANKRD27, PTPN21, GJD3, RUNX3, FUBP3, TMEM47, SIN3B, CEP350, AMOTL2, DCP1A, PAIP2, FABP4, FBXO21, NLRP6, TBC1D12, MARK4, BMPR2, MAP1B, CA10, BDP1, PNCK, ST6GALNAC5, TAF12, BAZ2B, BRD1, EFNA1, PDPN, SUPT16H, ABAT, DOCK4, CCND1, COLGALT2, TOB1, SLC2A13, EDRF1, YLPM1, CCDC28B, ATP2B1, YTHDC2, ESCO1, PPP2R5C, ERRFI1, SRSF6, NT5E, ARF3, MAP2K4, WWTR1, EID1, KMT2E, ADCY6, NLGN3, TNRC18, HCN4, DIXDC1, PHLPP2, SOX11, NADK2, ZNF385B, LPGAT1, PLXNA1, LEMD3, NLK, ZFPM2, HMGB3, MAEA, ESRP1, ANKRD13A, PXDC1, CORIN, HYCC1, SHC4, PRDM4, PCSK2, GNB4, LYRM1, ZMYM4, RFTN2, PLXND1, TCIM, PLEKHH2, EIF5, UBE2W, WWC3, TADA2B, VAMP2, MAPK7, MED12, CAPRIN1, CBFA2T3, GABRP, FAM8A1, SH2B3, WIPF1, SEC24C, PDHX, CBL, MCC, SALL1, NTRK3, SLC44A1, PROX1, XKR8, RTN4, TPD52, HMBS, SCRT2, ILF3, ZNF532, PCDHA12, ZNF783, USF3, CNTN4, ETS1, TMBIM6, NABP1, PALM2AKAP2, C1orf115, STAB2, CDK17, LAMC1, MYH10, ELOC, ZBTB38, IGF2BP2, CBLB, SERPINE1, PEX5, CACUL1, TLK2, FOXK1, HGF, TMEM94, SNAPC1, JAG1, TET1, CAMTA1, NIPAL4, SLC35A2, PCSK1, CCNK, PAK2, MMACHC, EYA1, SRL, GRIA4, ZFAND6, ITGA2, PLCG1, CPNE8, TLE4, HMGB1, AAK1, ADAMTS10, ABCA1, AP2M1, TIMP2, SYT13, FLRT3, CREB1, CHMP5, STC2, CITED2, CHAF1B, MIER3, ZIC3, CSMD1, CDK13, SMG8, FAM222A, BMP3, THAP1, GREM2, KLHL31, FRMD5, NCOA5, MBTD1, BTG2, SLC23A2, CNOT12, UBE2G1, RETREG3, TAB3, ZBTB8A, PSD3, MARF1, SMARCAD1, UBR5, HMGB2, MINDY3, TMEM62, ONECUT2, CDKN1B, PDK4, C1D, SHROOM2, CDS1, AKT3, ABCC8, KITLG, OTUD4, SHE, MKRN1, ABTB2, VPS37C, EVI2A, SEC23A, ARGLU1, SFPQ, GOLGA7B, CTCF, DCAF5, ARID3B, KDM7A, SRSF2, RBFOX2, ZFP36L1, MYCBP2, AQP2, IER5, CHEK2, HOXA13, AFAP1, MAP3K1, HPS5, SPTSSA, NUP153, SLC16A6, GNAO1, SELENON, PAN3, FIZ1, NFASC, RNF169, RCAN2, BHLHE40, ABHD17C, LPCAT1, FLII, OTX2, BACE1, SAMHD1, GRB2, RNF125, WDR26, FIGNL2, GRIK3, SENP2, OSBPL8, YWHAB, VANGL2, BAIAP2, LRBA, SATB2, DUSP1, KLF15, RICTOR, EMSY, APPBP2, OXR1, GRB7, FOXP2, PDCL, SHROOM3, SPTLC2, CNOT7, CDK19, FAM91A1, HOXA1, COQ2, CSRNP1, ZNF800, NFYA, FHIP2A, BAP1, PCDHA10, RECK, C1orf50, RAPGEF2, CYTH1, BAG5, ZNF562, AMFR, ZIC2, CADM1, HEG1, IRS2, CCDC117, PDGFRA, LIN28A, MMD, KATNBL1, PDCD6IP, DAB2IP, RAB21, RO60, PCDHA6, GLTP, ACAP2, MEGF9, PRKAR2B, NRBP1, NUS1, PPP2R2A, CDH6, AGFG1, DDIT4L, ACAN, NRXN1, STAU2, ITSN1, NCOA2, NOVA1, TLN2, ALKBH5, AP1S1, CDON, PPFIA1, MECP2, GNL1, KPNA3, SGK3, NAA50, UBE2NL, FBXO41, CARF, NELL2, INTS8, RPL10, ATP2B3, B3GAT1, ZDHHC7, CD2AP, POGLUT1, ARRDC4, E2F6, SUZ12, NKAIN2, PIP5K1B, TCERG1, GALNT13, TFAP2A, SLC25A3, STK38L, MOGAT2, PDE8B, LTBR, SLAIN1, ADORA2B, TMEM165, SERINC1, GALNT7, DIO2, CLVS1, INTS6, TNF, ARHGAP32, STMN1, NRP2, FXR2, LHFPL6, GLRA2, TMPRSS7, AQP11, MIA3, ZNF449, NRK, HNF4G, FOXN4, LIF, WDR35, ATMIN, CCDC82, POLR3G, PPP1R18, GDAP2, ERC2, CPNE2, NDUFS4, SORT1, RBPMS2, HSP90B1, TNS3, HOXB8, NIN, SS18, TRIM23, RGS17, PLPP3, VASH2, ARMC8, EVI5, NEDD1, ZNF440, HAPLN1, INTS13, UBE2R2, LRP4, RAD9B, PHACTR4, OSBPL11, GOLGA1, ATM, ST14, BRPF3, YWHAZ, CREBRF, PFKFB2, COQ10B, NPEPPS, DGKI, GJB7, ITGA3, SOS1, CD80, CSF1, TANC2, HMBOX1, PEDS1-UBE2V1, TOGARAM1, LRATD2, PDIA5, BCL2L11, CD28, ZNF594, INSR, SLAIN2, TMPRSS4, FNBP1, RARA, PCDHAC2, MED26, CDC14B, PAX6, EWSR1, UNKL, SLC38A2, SNN, ST8SIA4, ACVR1C, ANAPC15, WDR37, C6orf62, TBL1XR1, C22orf39, INSL3, G6PC1, KCNJ10, LRP6, NGEF, RSPO3, STAG1, PPM1B, MET, CIPC, DPY19L1, ACTR10, KHSRP, ZBTB18, AGPAT1, CPD, CCDC178, ABHD2, SUDS3, TAF4, PCDHAC1, PHLDA1, MED14, ASAH1, HELZ, CPEB4, PHF21B, SIPA1L2, SEMA6A, TTC5, CNN3, HOMER2, FYCO1, UBE2B, FOXP4, MMP19, RNF144A, POMZP3, GPR107, CDC50A, CNOT6, SLC18B1, ZNF804A, SEMA4G, NLN, MTURN, IL6, SESN2, OSTM1, KLHL5, MYO1E, BRWD1, ZNF367, NSF, LIN28B, CDH22, DLX5, TSC1, ZSWIM4, NAB1, ZCCHC24, PTGER2, DKK2, MTFR1, GRB10, KLHL42, IL17RD, PDPK1, EIF5A2, SIRAL1, SYNRG, RPS6KA3, COL21A1, CAMSAP2, NR5A2, GOLGB1, RUNX1, HECA, PI15, TNFAIP1, STK40, GNS, AP1S2, CLIP1, ADAM11, MYO9B, PARD6B, COLEC12, LONRF1, DYNC1LI1, FSTL1, UNC13C, XKRX, GABRA1, EI24, GPD2, KLHL24, DCUN1D1, BUD13, ATP11C, HOOK1, OCLN, PBX3, HBEGF, TCF7L2, SULF1, TMF1, ANK2, ECT2L, BMI1, SYN2, FBXW7, FEZ2, PEDS1, DTNA, SSX2IP, CDK2, CRIM1, MAN1A1, RERE, ARHGAP20, SFXN4, ADIPOR2, EIF4A2, PAX9, PPP1R12A, LRP1B, PTBP2, ASAP2, BIRC6, PHF13, SRSF7, FBLN5, HS3ST1, SLC26A4, TFAM, CPED1, PCDHA13, PCBP2, ATXN3, AP1G1, COLQ, DORIP1, BAG4, SLC35F1, PCDHA2, CDC42BPA, ZEB2, H2AX, SLC16A2, GABRB2, PCF11, ZNF699, PMAIP1, MPP7, PSPH, MB21D2, MBOAT2, RXRA, SRGAP3, MAP7D1, CCNG1, POU4F1, TNS1, PTGER3, B3GNT2, YPEL2, LNPK, PLAA, USP46, NREP, KRAS, PCDHA8, S100PBP, NKTR, ARRDC3, NR1D2, YTHDF3, UBE2E1, HOXA10, TNFRSF21, ASTN1, HEY2, RUFY3, C1orf52, FXR1, RPS6KB1, MCL1, NFIB, BEND3, GAL3ST1, CLIC4, ALG9, MSL1, PPIP5K2, FAM78A, FAM3C, TSC22D2, SFXN2, PAM, SLC4A7, S100A10, KCNH8, PHF6, NCAM1, SEMA6D, JAZF1, GATA4, MGAT2, TMEM196, C2orf69, ERG, TMEM14A, SLC24A4, SRGAP2, LPAR6, SIK1, TGFBR1, RSPO2, TRMT9B, CLASP2, TRIM2, AK3, MFSD6, MARCKS, GMNN, ROCK2, XPO1, TRNP1, PLAU, FZD10, MAP3K3, PFDN4, FZD5, PUM2, MEX3B, EPC2, PELI2, SYDE1, SFRP1, HCN1, RIC1, SPAG9, GABPA, MYLIP, SLC15A1, CTDSPL2, RTF1, PKNOX2, MAPRE1, GCA, SLC7A11, TOM1L1, FNDC3B, RTN3, PPP1R12B, TMX1, DDI2, PALS1, LRP1, CD24, RBM26, EXOSC3, PPIF, RYBP, ARHGEF12, PPFIA3, PPP4R2, SUV39H1, SMAD2, MAMDC2, TIMP3, KDSR, ANLN, CCM2, DZIP1, DUSP12, TAOK1, SLC4A8, MAPK14, GATA6, GOLM1, LIFR, UNC5A, ERBB4, FRMD4A, ABI2, RCOR3, PRKAA1, NOTCH2, CSRP2, ANKIB1, TRIM33, CCPG1, ZFHX4, PMEPA1, LPAR1, SLC14A1, DEPDC1B, CAST, ADAMTS18, GFPT2, SLC2A3, PCDHA5, HLF, RBM7, C2CD5, LMO3, FBXO45, PCMTD1, FGF7, PPIH, TMPRSS2, KCNC4, BEND4, RIPOR2, ISL1, GRID1, CAMKK1, GJC1, RALGPS1, DNAJA4, ZEB1, HDAC2, INO80D, CFL2, CPEB1, VEGFC, S1PR1, TMEM170B, CEP135, EN2, GPX8, CUL3, VAV3, SLC16A10, FOXO1, DCUN1D4, PPARA, TAFA5, BAG2, OPHN1, ARX, PCLAF, VPS26B, TMUB1, PI4K2B, GARRE1, TMEFF1, CELF2, TXNDC12, SLC6A1, ELL2, EPB41, TNKS2, MEST, ARNT, BLOC1S6, CLEC18C, PHB1, SLC35E1, SOCS3, CRACDL, GATAD2A, PPP1R10, CALCR, ABCC9, MMD2, VSX2, SRPK2, SGCE, MAPK1IP1L, MMAB, CBX3, RDH10, UBE2D1, CD81, TGFBRAP1, SESN1, DNAJB5, SRSF1, KANK2, ATAD2B, ZNF563, ANKS1A, CD4, TSHZ3, FLI1, ADRB1, LGALSL, SLC39A11, KCTD4, FOSB, CACNA1A, WASF3, FOXF1, CCNE2, FBXO10, DIP2A, TRIM71, LEPR, SLC39A14, PTCH1, RUNX2, EPDR1, SEMA3B, AGO4, PLEKHJ1, DENND5B, PAXBP1, UBP1, CDYL, HNRNPA3, TCF4, RCBTB1, FCHO2, NR2F1, SUCO, MAGI3, PKD1, SLC39A5, DYNLL2, DCAF7, PLCH1, CDH5, GTF2E1, TSC22D1, DNAJC13, CRISPLD1, RMND5A, LEPROT, CDC42BPB, SNAP25, AQP4, UBE2D3, NEXMIF, CEP164, IGSF11, GEM, HAPSTR1, ADGRB3, PLXNA2, FOXG1, VAT1L, AZIN1, ARMCX3, EPB41L4A, DEPTOR, JKAMP, TMEM131, CEP57, PCDHA1, LRRC32, OPA1, TLX2, BCLAF3, ZFP82, COL16A1, VANGL1, USP47, SPECC1L, PITPNB, SENP1, MOB3C, SH3RF1, C2CD2, ZFHX3, NDFIP1, ZNF83, NTN1, CSNK1A1, RBSN, ADAMTS3, PTPN18, FHIP1B, KDR, ABL2, SLC25A37, SKAP2, CDKN2B, FGF1, BRSK1, GRK2, RNMT, RGS7BP, MAP3K4, BTBD3, GDF6, NOTCH1, WSB1, PTPN11, IRF4, ERICH3, IMPACT, GPD1L, GLS2, MAN2A1, ACVR2B, WDR45B, KPNA1, SLTM, KLHL14, PAPPA, SNX16, DDIT4, XIAP, CLCN5, YWHAG, RND3, GSKIP, LRRC75A, SCHIP1, TET3, NUDT10, NOG, METAP2, GPAM, SUMO1, MATN3, CASR, UBA6, LBH, UBE2N, DLG4, STRN3, CLSTN1, GPR137C, PDE3B, CDR2, TBK1, ARSJ, FAM184A, GRSF1, ADD2, NEUROD4, CNST, QKI, USP3, WDR82, GPATCH8, THRB, ANGEL2, MAGI1, ADIG, LHX2, SLF2, NPTX1, RGPD5, TCAIM, NCOA7, B4GALT1, RASSF1, ATOH8, CHIC1, MPRIP, CD69, EFNB2, NAA15, TNNI3K, CRTAP, TBC1D20, MYBL1, PCDHA11, ADAMTSL1, FHDC1, MIER2, CYP26B1, ZNF652, ARID4B, GPM6A, CYBRD1, PTGFRN, ANKRD13C, SNX33, NEURL4, FIGN, EED, TFPI, LMBRD2, EGLN1, UBFD1, PLXNA4, CENPP, RUSC2, JAM3, PRRC2C, EPS8, PRDM12, TBC1D4, DCAF16, MEPCE, FBXO34, STX16, PLK2, INPP1, FAM193B, NXT2, LY75, RANBP3, CDK14, SNX9, CARD11, HDX, NFATC2IP, PDE7B, TOMM22, GATA2, PHTF2, LRRTM2, CALB1, HOXD13, SPRY4, AGPAT3, NRP1, ITSN2, CNOT1, SLC23A1, CNKSR3, HNRNPF, TRIL, PKN2, IRF2, CHN2, ATXN1, SCAF11, NRBF2, NELL1, PUM1, ADCY1, TXNDC15, CRKL, MOSPD1, ZNF217, HS6ST2, MEIS1, EPB41L3, UBA2, NFKBID, SMAD5, HYCC2, RTCB, SLC35F4, RSBN1L, FRS3, SAR1A, SECISBP2L, AFF4, PCDHA4, CACNB4, USP33, E2F7, GPI, KCNJ2, TNFRSF11B, ST6GALNAC3, ZMYND11, LRP2, EPM2AIP1, COPS8, CDK18, IPO8, MTMR10, RNF182, LARP4, KCNE1, MBNL2, WAC, PAK5, TNPO1, KCNK2, RELN, MICU3, GXYLT1, DROSHA, KLF3, PKIA, EML1, FAM217B, KBTBD8, RAP1B, KANK1, STARD13, TMEFF2, GABPB1, ROBO2, CAPRIN2, OGA, PRDM16, RNF145, PNKD, GOT2, CCNJ, USP25, STXBP3, ZMYM2, TMED5, PPP1CC, WAPL, SLC1A2, KIAA1549L, PLCL2, PI4KB, PCDHA3, MATR3, DLL4, PHACTR3, RS1, COL5A1, MTSS2, RLF, RGS6, ARHGEF3, ARFGEF1, TRAK2, GIT2, EXOSC6, ADARB1, RNF34, PRPF19, RNF139, NUDT9, INSIG2, PCDHA7, GNG12, SSR1, E2F5, LDLR, FLT1, MAP2, SLCO5A1, GABARAPL2, GRM5, THBS2, PTP4A2, JCAD, PIP4K2C, UBE2V1, POLR1G, SIAH1, STK39, TCF12, SCOC, BLTP1, ABI3BP, NPC1, HOXC8, RPS6KA5, KPNB1, SS18L1, TBC1D1, PSMA1, FGD6, PPP1R3B, MSL2, MFAP4, PPP2R2C, RUNX1T1, PLAG1, FRMD6, GLS, AFTPH, MIDEAS, ZHX1, SIRT1, SPIRE1, RAD21, SLC19A2, FAM133B, TJP1, EBF3, LAMC2, KLF9, UAP1, TCEANC2, CSNK1G3, USP42, METAP1, NR6A1, AFF3, UBE2I, ZC3H6, GORASP1, GCC2, RNF141, ANO1, ZBTB34, NEK6, CTDSPL, GNPNAT1, XPO7, CBX7, ZNF527, FARP1, PPP2R3A, LLGL1, TRAPPC8, MSN
Column: NIHMS246124-supplement-1.xls-1405_Target_Genes_in_MDA231-Symbol
Caption: identified (Fig. 1A). Predicted target genes of these miRNAs were analyzed using TargetScanHuman 5.1 (**Supplemental Table 1**)

Genes (833): UST, NR2F1, CAMKK1, GPATCH8, TNFRSF19, AMER1, SPINK4, MFSD6, GLS2, PAN3, DNAJB7, LGALSL, OGT, LNPK, KCNJ10, KLHL5, LIN28A, CILP, ALG11, CNKSR3, BEND3, GSKIP, TUB, CD28, SYNGR1, FIGN, RBBP7, METAP1, SH2B3, TIAM1, NOTCH2, SRGAP1, PSD3, LPGAT1, LYRM4, NUDT12, M6PR, INO80D, QSER1, CDH20, FAM8A1, CYTH1, TENT4B, MYCBP2, IRS2, HAS2, ZMYND11, ING5, CACNB2, CUL2, PAWR, MAFG, SASH1, SMAP1, TBC1D1, TM9SF3, BRD1, KANSL1L, SLC23A3, CCDC178, ZZZ3, KRAS, EED, OSBPL3, JAZF1, ATP2B3, CACNA2D4, NCOA2, CBX3, UBE2B, ADAMTS5, TMEM131, RAD21, HYCC2, PUS7L, USP33, S1PR1, MRTFB, FRMPD4, HOXA1, MAU2, FKBP1B, SCAMP1, CALCR, SYT4, RCOR1, NOVA1, ATP6V1A, PRKD1, NUP210, PCDHA3, IGF2BP2, MB21D2, GPI, SLC7A11, SAR1A, INSL3, NIPAL4, ACAP2, NEUROD1, PAPOLA, GCC2, NRSN2, HS6ST3, SPECC1L, TCERG1, BAZ1A, PAX8, PLEKHA5, GRIK3, SYF2, GLS, ZNF83, DACT1, PAFAH1B1, TSC22D2, SLC19A2, DOCK4, ATP2B1, PAX9, HDDC3, CDC40, GRB10, POLK, SRGAP2, RNF180, USP43, GPD1L, SS18, CDON, SLC32A1, N4BP3, SRSF7, HECA, PPP1CC, ARK2N, LGSN, B3GNT9, MED12L, YWHAG, TMEM200B, EIF4B, GOLT1A, GRIK5, IPO9, RAD9A, CDH2, TGFBI, TMEM255A, BMP3, DERL1, METAP2, GRB2, GDPD5, INPP5A, CBFA2T3, CNTN3, NRP1, NELL1, SIN3B, CYP26B1, ZNF562, TGFBR1, GAL3ST4, MAP1B, COL24A1, TMEM64, KPNA4, PCDHA6, ADCY1, GPR180, PCDHA7, LIF, HOXB6, PLAGL2, PCDHA12, SLC4A8, FZD3, UTP14C, METTL4, OPCML, ERRFI1, MDFIC, LRRC32, NRIP1, EZR, RBMS1, MB, KHDRBS3, PPARA, PDAP1, MIA2, ZDHHC21, STK24, KIAA1191, OTUD3, FAM3C, CCNK, LIN54, RHBDL2, BNIP3L, ETV6, PCDHA2, NEK4, PHC3, CMTM4, MTURN, KCTD7, PCDHA5, PRKCD, TMTC4, TREML2, TXNDC15, RLF, ANOS1, VPS54, TBX21, PDGFRA, BLOC1S6, C1orf21, CBLB, IGSF3, NCKAP1, DORIP1, PLAU, GPR137C, YTHDC2, NFYB, PROSER2, GRSF1, FBXW7, TADA2B, MBNL2, TOB2, SUGT1, PPP2R3A, LARP4, ZCCHC2, AFTPH, ITGA3, SPEF1, FURIN, RAN, EN2, MARK1, NRXN1, LAMC1, MAP6, PCDHGB4, SH3PXD2B, TMPRSS5, ASIC1, ABI3BP, SCD, NLGN1, PCDH17, PROX1, CACNA1G, CYRIB, BMP2, KLHL2, ZMYM2, LAMP2, TNFRSF11B, WAPL, USP9Y, MTHFD2, ZNF701, RBM26, DNAJA2, ZBTB7A, CRIM1, HSDL1, VLDLR, PPP4R3B, KCNH8, KLF15, FRY, MAPRE3, SOX7, ERLIN2, SF3B2, PVALB, KPNA6, CD4, HERC3, TRNP1, MIDEAS, MCC, CLASP1, LPCAT1, NKAIN2, SOWAHA, ZNF146, ZXDC, ANKRD13C, XYLT1, BCL2L11, USF3, PTPRE, UBE2D3, OR6A2, LEMD3, TMEM38B, DTNA, ERP44, RFTN2, NLK, DUSP11, KIAA1549L, USP4, CCNJ, NR2F2, SMARCD1, TMEM94, PDCD6IP, SULF1, USP47, SLC2A3, GATA6, NCOA1, KDM7A, LAMB4, HOXC8, GNB4, ADAT2, ZNF544, PHLDA1, ASB12, EML1, SEMA4G, PUM1, ZFAND3, DPY19L4, PLCL2, TGFBRAP1, CDK12, CHIC1, NHLH2, LMO3, SRSF10, TBL1XR1, HTR7, GABRA1, KCNE4, ANK2, SLC25A14, PITPNA, KANK1, MYLK3, CCNG1, RFX6, ARF1, CHIC2, OPN3, SAMHD1, IGSF11, ZBBX, SETD3, ENTPD1, MECP2, ZFP14, AHCYL2, GRM5, PEX12, SHB, TBC1D4, STAG2, USP42, FNBP4, NAA50, SIK3, ABCA1, NLN, CDC42BPA, HLCS, C6orf62, PRDM4, AGFG1, IGF1R, MED22, ETS1, BHMT2, HIPK2, NPTXR, CNTN4, SLC26A4, GRIK2, PAPSS2, CADM2, POM121, SLC18B1, BTBD3, FCRL4, ADGRB3, ILF3, XPO7, IFT38, DDX5, YTHDF1, MAPK1, PRRC2C, ZFP82, TNFRSF21, PLEKHJ1, TRIM33, TOM1L1, C3orf70, BCL2L15, ACSL1, TNS3, NFE2L1, PKP2, PATL1, BIRC6, CECR2, TNRC6A, PARM1, RXRA, ARFGEF1, FHIP1B, G3BP2, SYNGAP1, FOXG1, PITPNB, EBF3, UBP1, PCDHA1, ARRDC2, ITSN1, SHF, ADAM11, CALCOCO2, SLC35E1, MEGF9, TXLNG, SLC19A1, PCDHA8, LAMP1, ZBTB22, PDE8A, CBX4, NUFIP2, EPAS1, NEXMIF, IL1A, RAPGEFL1, TGIF2, KRT77, GABRB2, RABGEF1, HSF5, CCNP, ASTN1, ZNF609, MAP2, CCDC117, DDX3X, IPO8, IGFBP3, TLK2, BEND4, ITM2B, CPD, NFAT5, CBL, GSDMC, RNMT, MARCKS, TRIM2, SEC24C, DNAL1, ZNF664, OTUD4, MPP7, EHMT1, ITGA2, AP1G1, GRK2, NFKBIZ, PTBP2, POU2AF1, PCLO, ATXN2L, PI4K2B, CIC, LUC7L2, PCDHAC1, TNF, CADM3, PRKCG, ADAMTSL1, ENC1, KIF3B, PRKCI, SLC1A2, RALGAPB, PPM1B, CELF4, NHSL3, HMBS, BAZ2B, SLITRK1, LYRM1, ZNF449, ZFP36L1, TENT5C, RNF169, SYNM, PTMA, NAV1, FERMT2, HNRNPD, ZNF699, JCAD, FZD9, TMF1, ZNF563, LBX2, CHD9, ZNF423, ATP6V1G1, AAK1, DNAJA4, TXNDC12, RBMS3, KCNA1, ZSWIM5, RARB, CUL3, ATP2B4, TIMP3, TNPO1, TMEM165, LRP6, IL17RE, DDIT4, PHF21A, ADAMTS18, RPRD1A, AMFR, GRIN2B, MFAP3L, GPD2, NRF1, PALM2AKAP2, ST8SIA4, MED26, GABRG2, TNS1, CLVS1, HBEGF, MACROD2, COL16A1, PDIK1L, HCN1, MTF2, SGMS1, SDAD1, CPEB3, FBXO41, PJA2, BMI1, PDIA6, CYLD, CTNND1, ADIG, SRPK2, PPFIA1, CSNK1G1, CDK17, CABIN1, SBNO2, TAL1, ABTB2, SRGAP3, CNBP, MYO1E, PPP1R12B, TMEM47, KATNBL1, BCAT1, MYT1L, MRC2, PCDHA10, GLIPR1, SPART, FOXP1, SIDT2, TOGARAM1, SSR3, RFC1, RYBP, ZBTB39, BAG4, TTPAL, ZIC2, ATM, CPNE2, ARMC1, HLF, CYLC2, NAA30, EBF2, PCSK1, TNFAIP1, ZNF594, BAHCC1, MINDY2, MAP3K3, ZGPAT, POMZP3, LEAP2, APOO, RFX1, PPP1R13B, EVI2A, SSX2IP, TMEM170B, PHTF2, ARFGEF2, EXOSC3, SLAIN2, GPM6B, OSBPL8, NLRP6, CALB1, TRIM71, DNAJC13, ARID2, BAIAP2, DHX9, MTMR10, TBPL1, MRAS, MEIS2, DCAF16, SALL1, ARID4A, DEPTOR, PPP6R3, SNX20, GRIN3A, SUDS3, SUSD6, KLF12, ECT2L, RSPO2, APOM, KDM4A, GFAP, DSCAML1, RRP1B, PANK1, BHLHE40, DNAJB5, MYBL1, SELENOI, MAPRE1, GRAMD2B, SF3B1, BPTF, CAPRIN2, RAVER2, ASAP2, FBXO34, OSTC, SERPINF2, PIANP, SIPA1L2, E2F5, RPS6KA3, ACVR2B, DDX52, SCARB2, CDYL, PCDHA11, DLAT, ZNF800, WDR44, SPRY4, TRMT5, ZC3H6, MED19, NIBAN1, PKNOX2, WDR82, NFATC2IP, ZNF440, KMT2C, SPIRE1, RNF182, UBE2R2, EPC2, ERF, FHDC1, RNF34, C2CD5, UNC5A, ZIC3, FOXJ2, FBXO33, MYCBP, VEZF1, CREBRF, CRISPLD1, ZNF607, RNF125, CARD11, PPP1R10, NUS1, BMPR2, POM121C, PPIP5K2, SLITRK3, PDGFA, WNK1, SMAD4, PNISR, LIMCH1, RNF185, MAMDC2, C2orf69, ZBTB34, PPP1R3B, ANO1, ZNF80, KLHL42, DYRK1A, IKZF1, ARSJ, C1orf50, SLC39A9, IQSEC2, AP1S3, AFM, TENT4A, CBX7, NUP153, ADARB1, SLC7A8, EPB41L3, LCLAT1, STC2, HEY2, TANC2, RASSF1, ZNF827, CPEB4, UNKL, HOXD1, COQ2, FBXL17, GSE1, CLIP1, ATXN3, NR3C2, L3MBTL4, SLC26A9, NR6A1, CD69, RBBP5, KCND1, PHACTR4, SAMD5, BRWD1, HSP90B1, TRIT1, SIRT1, CHAF1B, PALS1, JMJD1C, CTDSPL, CD2AP, ZNF527, GOT2, HOXA11, YLPM1, WIZ, LUZP1, B4GALT1, ZNF396, ASIC2, ZNF746, GOLGA1, SNAP25, ACVR2A, PPP1R3F, PCDHA13, ACER3, POLQ, UNC45A, ZFAND6, MAN1C1, FBXO11, CRISPLD2, ADGRL3, DES, SRL, MYRIP, SEMA3A, PCYOX1, PLEKHG2, ZMYM6, CRNN, EIF4A2, MIER3, SERPINE1, PCDHA4, CTNNA1, PCDHAC2, PHF8, TMEM196, GIT1, DCX, HEPHL1, GULP1, SLC25A37, NPEPPS, UBL3, HOMER2, LMBRD2, PAM, ETF1, LRBA, MMAB, PBX3, OBI1, MAPK1IP1L, BNC1, CCNQ, NEUROD6, MLKL
Column: NIHMS246124-supplement-1.xls-844_Target_Genes_in_MCF10A-Symbol
Caption: identified (Fig. 1A). Predicted target genes of these miRNAs were analyzed using TargetScanHuman 5.1 (**Supplemental Table 1**)

Paper: PMC3063856
